Paper: PMC4463696
Gene lists read by software from the paper's tables and supplementary files (Rummagene). Names were converted to human gene symbols, whatever the organism studied; row order is not kept.

Column: ijms-16-11196.nxml--Gene_Symbol
Caption: antibodies demonstrated staining on inflammatory cells in the AAA tissue. See Table 1 and **Table 2**  Primary antibodies used for immunohistochemical staining of aortic tissue samplesPTK2BLATVAV3RAC2TNFCD244TYROBPHCSTSH2D1AVAV1PLCG1PLCG2RAC1RAF1GZMBCD8ACD68
Genes (17): CD244 CD68 CD8A GZMB HCST LAT PLCG1 PLCG2 PTK2B RAC1 RAC2 RAF1 SH2D1A TNF TYROBP VAV1 VAV3
